Paper: PMC11489679
Source: Rummagene, which extracts columns of genes from supplementary tables. Genes are given as human symbols even where the study used another organism, and not in the table's order.

Column: 42003_2024_7047_MOESM7_ESM.xlsx-tftarget-TF
Genes (143): ARID3A, ATF2, BCL11A, BCL6, BMI1, BRCA1, BRD2, BRD3, BRD4, BRD7, BTAF1, CBFB, CBX3, CBX8, CDK7, CDK9, CDX2, CHD1, CIITA, CREB1, CREBBP, CTCF, DDX5, DUX4, E2F3, E2F4, E2F6, E2F8, EBF1, EGR1, ELF1, ELK1, ELK3, ELK4, ELL2, EP300, ERG, ETS1, ETS2, ETV1, EZH1, FLI1, FOXA1, FOXA2, GABPA, GATA1, GTF2B, HCFC1, HDAC1, HDAC2, HEY1, HOXA1, HOXA6, ICE1, ICE2, IRF1, IRF2, IRF4, JUND, KAT8, KDM4C, KDM5B, KLF4, KLF9, LMNB1, LMO2, MAX, MAZ, MED1, MEF2A, MNT, MRE11, MXI1, MYB, MYC, MYH11, MYOD1, NANOG, NCOR1, NFIC, NOTCH1, NR2C2, NR2F2, NR3C1, NRF1, PAX5, PHF8, PML, POLR2A, POU2F1, RAD21, RARA, RARG, RB1, RBBP5, RBL2, RBPJ, RELA, REPIN1, RFX5, RNF2, RUNX1, RUNX3, RYBP, SAP30, SETDB1, SIN3A, SIX5, SOX17, SP1, SP4, SPI1, SRF, STAG1, STAT1, STAT3, STAT5B, SUMO2, SUZ12, TAF3, TAF7, TAL1, TBP, TCF12, TCF21, TCF3, TFAP2A, TFAP2C, TFAP4, THAP1, TP53, TP73, TRIM28, UBTF, USF1, VDR, VEZF1, WDR5, XBP1, YY1, ZBTB7A, ZNF143, ZNF263

Column: 42003_2024_7047_MOESM7_ESM.xlsx-Genecards-KLF6
Genes (233): AHR, ARID3A, ARID4B, ATF1, ATF3, ATF7, BCL11A, BCL11B, BCL6, BCOR, BRCA1, CAVIN1, CBFB, CEBPA, CEBPB, CEBPG, CHD2, CHD4, CREB1, CREM, CSDE1, CTCF, DEK, DIDO1, DMAP1, DRAP1, E2F4, E4F1, EBF1, EGR1, ELF1, ELF3, ELF4, ELK1, EMSY, EP400, ERF, ETS1, ETV4, FOXA2, FOXA3, FOXK2, FOXM1, GABPA, GABPB1, GATAD1, GATAD2A, GATAD2B, GLIS1, GLIS2, GMEB1, GTF2F1, HBP1, HCFC1, HDAC1, HDAC2, HHEX, HMG20A, HNF1A, HNF4A, HNRNPL, HOMEZ, IKZF1, IKZF5, INSM2, IRF2, IRF3, JUND, KAT7, KAT8, KDM1A, KDM3A, KDM4B, KLF16, KLF17, KLF5, KLF8, KLF9, KMT2B, L3MBTL2, LARP7, MAFF, MAFG, MAFK, MAX, MAZ, MBD1, MBD2, MGA, MIER2, MIER3, MIXL1, MLLT1, MNT, MTA1, MXD3, MXD4, MYC, NBN, NCOR1, NFATC1, NFE2, NFIB, NFIL3, NFKBIZ, NFRKB, NKRF, NR2C1, NR2F1, NR2F2, NR2F6, NRF1, OVOL3, PATZ1, PAX8, PHF20, PHF21A, PHF8, PKNOX1, POLR2A, POLR2B, PPARG, PRDM10, RAD21, RAD51, RARA, RB1, RBFOX2, RBPJ, RCOR1, RCOR2, RELB, RERE, REST, RFX1, RFX3, RFX5, RFXANK, RNF2, RUNX3, RXRA, RXRB, SAP130, SIN3A, SIN3B, SIX5, SKI, SMAD4, SMAD5, SMARCA4, SMARCA5, SOX13, SP1, SP2, SP3, SP7, SUPT5H, TAF1, TAF9B, TARDBP, TBL1XR1, TBP, TBX3, TEAD1, TEAD3, TFAP4, TFDP1, TFE3, TGIF2, THAP11, THRAP3, TRIM22, TRIM28, UBTF, USF2, WT1, XRCC5, YY1, YY2, ZBTB10, ZBTB11, ZBTB17, ZBTB20, ZBTB21, ZBTB25, ZBTB26, ZBTB33, ZBTB40, ZBTB48, ZBTB6, ZC3H11A, ZEB2, ZFP64, ZFX, ZGPAT, ZHX1, ZHX2, ZIC2, ZKSCAN8, ZMYM3, ZNF18, ZNF2, ZNF205, ZNF207, ZNF217, ZNF24, ZNF280D, ZNF316, ZNF324, ZNF335, ZNF341, ZNF362, ZNF423, ZNF444, ZNF48, ZNF501, ZNF511, ZNF518A, ZNF558, ZNF561, ZNF579, ZNF580, ZNF592, ZNF600, ZNF623, ZNF629, ZNF639, ZNF687, ZNF692, ZNF792, ZSCAN23, ZSCAN9, ZXDB
